Gene lists read by software from the paper's tables and supplementary files (Rummagene). Names were converted to human gene symbols, whatever the organism studied; row order is not kept.

Genes (26): CD80 DIO2 CLIC1 C5 C9 ATP5PF UBA7 GPANK1 F8 F9 BAG6 F2 NDUFA2 ARHGEF15 C4A MAB21L3 CENPX F7 F5 F3 C6 C3 PLEKHM1 C2 ACKR2 C6orf47
Column: 42003_2025_7596_MOESM2_ESM.xlsx-Figure_2_g_h-Unnamed_2; 42003_2025_7596_MOESM2_ESM.xlsx-Figure_2_j_k-Unnamed_2; 42003_2025_7596_MOESM2_ESM.xlsx-Figure_S10_a-Unnamed_3; 42003_2025_7596_MOESM2_ESM.xlsx-Figure_S10_b-Unnamed_3

Genes (25): ATP5PF DIO2 CLIC1 F3 GPANK1 C6 C5 ACKR2 C9 F7 C4A F9 BAG6 NDUFA2 C2 F2 MAB21L3 CD80 F5 C3 PLEKHM1 ARHGEF15 UBA7 C6orf47 CENPX
Column: 42003_2025_7596_MOESM2_ESM.xlsx-Figure_2_m_n-Unnamed_2; 42003_2025_7596_MOESM2_ESM.xlsx-Figure_5-Unnamed_3

Paper: PMC11790971
